Paper: PMC3253194
Source: Rummagene, which extracts columns of genes from supplementary tables. Genes are given as human symbols even where the study used another organism, and not in the table's order.

Column: v1.xml-Table_2-GENE
Genes (14): KIR2DL4, KIR2DS5, KIR2DS1, KIR2DS4, KIR2DL2, KIR3DL2, KIR2DS2, HLA-DRB1, KIR3DS1, KIR2DS3, KIR3DL1, KIR2DL3, KIR2DL1, KIR3DL3
